Paper: PMC8595698
Gene lists read by software from the paper's tables and supplementary files (Rummagene). Names were converted to human gene symbols, whatever the organism studied; row order is not kept.

Column: 41467_2021_26762_MOESM4_ESM.xlsx-Progressively_up-EnsemblGene_ID
Caption: both in stomach tissues and in organoids (Supplementary Fig. 2f, g and Supplementary Data **1**)  Supplementary Data 1
Genes (165): AADAC, ABHD6, ACKR4, ACSL5, ACSS2, ADH1C, ADTRP, AGR3, AKR1B10, AKR7A3, ALDH1A1, ALDH3A1, ANO7, ARL14, ASPHD2, ATP2A3, AXDND1, B4GALNT3, BATF, BCAS1, BICDL2, BTNL8, C6orf132, CA2, CAPN8, CAPN9, CCDC88B, CCK, CD82, CES2, CKMT1A, CKMT1B, CLTB, CMBL, CMTM8, COL17A1, CPEB4, CRACDL, CYP2C18, CYP2S1, CYP3A5, CYP4F12, CYP4F3, CYSTM1, CYTIP, DEFB1, DHX32, DSC2, EFNB2, ELL2, EPS8L3, FAM177B, FAM20A, FAM3D, FER1L6, FMN1, FSIP2, FUT2, GALNT5, GCKR, GCNT3, GDA, GDPD1, GDPD3, GGT1, GIPR, GJB1, GKN1, GKN2, GPAT3, GPT, GPX2, GSDMB, HBEGF, HPGD, HSD17B2, HTATIP2, IFI27, IGSF9, IL1R2, INF2, KCNK1, KCNK6, KLHDC7A, KRT20, LDHD, LGALS3, LGALS4, LGALS9, LGALS9B, LYPD6B, MAOB, MAP7D2, MATCAP2, MLPH, MST1R, MT1E, MYO1A, NAPRT, NCEH1, NQO1, OAS1, OASL, OPLAH, OVOL2, PDE4C, PHGR1, PIGR, PKIB, PLA2G10, PLA2G4F, PRSS3, PTER, PTGR2, PTK6, PYROXD1, RAB27A, RAB27B, RAPGEFL1, RASAL1, RASSF6, REP15, RHBDL2, RNASE1, S100A14, S100P, SAMHD1, SDCBP2, SDR16C5, SELENBP1, SLC22A23, SLC38A5, SLC39A14, SLC41A2, SLC45A3, SLC5A5, SLC6A20, SLC7A8, SLC9A1, SMIM22, SMIM5, SMPD3, SOX21, SPTSSB, SULT1B1, SULT1C2, SYTL2, SYTL5, TAGLN2, TEP1, TESC, TFCP2L1, TFF1, TFF2, TGFA, TM4SF5, TMEM54, TSPAN1, TSPAN8, TTC39A, VDR, VSIG1, XAF1, ZBTB7C, ZG16B

Column: 41467_2021_26762_MOESM4_ESM.xlsx-Progressively_up-Gene_Symbol
Caption: both in stomach tissues and in organoids (Supplementary Fig. 2f, g and Supplementary Data **1**)  Supplementary Data 1
Genes (175): AADAC, ABHD6, ACKR4, ACSL5, ACSS2, ADH1C, ADTRP, AGR3, AKR1B10, AKR7A3, ALDH1A1, ALDH3A1, ANO7, ARL14, ASPHD2, ATP2A3, AXDND1, B4GALNT3, BATF, BCAS1, BICDL2, BTNL8, C6orf132, CA2, CAPN8, CAPN9, CCDC88B, CCK, CD82, CES2, CKMT1A, CKMT1B, CLTB, CMBL, CMTM8, COL17A1, CPEB4, CRACDL, CYP2C18, CYP2S1, CYP3A5, CYP4F12, CYP4F3, CYSTM1, CYTIP, DEFB1, DHX32, DSC2, EFNB2, ELL2, EPS8L3, FAM177B, FAM20A, FAM3D, FER1L6, FMN1, FSIP2, FUT2, GALNT5, GCKR, GCNT3, GDA, GDPD1, GDPD3, GGT1, GIPR, GJB1, GKN1, GKN2, GPAT3, GPT, GPX2, GSDMB, HBEGF, HPGD, HSD17B2, HTATIP2, IFI27, IGSF9, IL1R2, INF2, KCNK1, KCNK6, KLHDC7A, KRT20, LDHD, LGALS3, LGALS4, LGALS9, LGALS9B, LYPD6B, MAOB, MAP7D2, MATCAP2, MLPH, MST1R, MT-ATP6, MT-CO1, MT-CO3, MT-CYB, MT-ND1, MT-ND2, MT-ND3, MT-ND4, MT-ND4L, MT-ND5, MT1E, MYO1A, NAPRT, NCEH1, NQO1, OAS1, OASL, OPLAH, OVOL2, PDE4C, PHGR1, PIGR, PKIB, PLA2G10, PLA2G4F, PRSS3, PTER, PTGR2, PTK6, PYROXD1, RAB27A, RAB27B, RAPGEFL1, RASAL1, RASSF6, REP15, RHBDL2, RNASE1, S100A14, S100P, SAMHD1, SDCBP2, SDR16C5, SELENBP1, SLC22A23, SLC38A5, SLC39A14, SLC41A2, SLC45A3, SLC5A5, SLC6A20, SLC7A8, SLC9A1, SMIM22, SMIM5, SMPD3, SOX21, SPTSSB, SULT1B1, SULT1C2, SYTL2, SYTL5, TAGLN2, TEP1, TESC, TFCP2L1, TFF1, TFF2, TGFA, TM4SF5, TMEM54, TSPAN1, TSPAN8, TTC39A, VDR, VSIG1, XAF1, ZBTB7C, ZG16B

Column: 41467_2021_26762_MOESM4_ESM.xlsx-Progressively_down-EnsemblGene_ID
Caption: both in stomach tissues and in organoids (Supplementary Fig. 2f, g and Supplementary Data **1**)  Supplementary Data 1
Genes (78): AIF1L, AMOTL1, ANGPT2, ARHGEF19, ARMCX1, ARMCX2, ASCL1, BCAT1, BCL11A, BEX3, BICD1, C1orf198, CADM1, CBX1, CBX2, CCDC85A, CDH3, CERCAM, COL6A1, CREB5, CXCR4, DPYSL3, EGFLAM, EMP3, ETV1, FAM89A, FKBP10, GJA1, GPC3, HDAC7, HMGA2, IFNAR2, ISYNA1, LLGL1, MAGED2, MARVELD1, MEX3A, MXRA8, MYL6B, MYO1B, NAGS, NCAM1, NEFL, NME4, NOTCH3, NREP, OBSL1, PBX1, PEG10, PIEZO2, PRCP, PTK7, RAB34, RGMA, RPL10, RPL10A, RTL8B, SATB1, SCN9A, SEMA3A, SERPINH1, SHC2, SLC39A10, SNRPN, SOX12, SRPX2, STMN1, STMN4, TGFB1I1, TLE2, TNFRSF19, TUBB6, USP11, WFDC2, ZBTB10, ZC2HC1A, ZNF362, ZNF618

Column: 41467_2021_26762_MOESM4_ESM.xlsx-Progressively_down-Gene_Symbol
Caption: both in stomach tissues and in organoids (Supplementary Fig. 2f, g and Supplementary Data **1**)  Supplementary Data 1
Genes (79): AIF1L, AMOTL1, ANGPT2, ARHGEF19, ARMCX1, ARMCX2, ASCL1, BCAT1, BCL11A, BEX3, BICD1, C1orf198, CADM1, CBX1, CBX2, CCDC85A, CDH3, CERCAM, COL6A1, CREB5, CXCR4, DPYSL3, EGFLAM, EMP3, ETV1, FAM89A, FKBP10, GJA1, GPC3, HDAC7, HMGA2, IFNAR2, ISYNA1, KLHL23, LLGL1, MAGED2, MARVELD1, MEX3A, MXRA8, MYL6B, MYO1B, NAGS, NCAM1, NEFL, NME4, NOTCH3, NREP, OBSL1, PBX1, PEG10, PIEZO2, PRCP, PTK7, RAB34, RGMA, RPL10, RPL10A, RTL8B, SATB1, SCN9A, SEMA3A, SERPINH1, SHC2, SLC39A10, SNRPN, SOX12, SRPX2, STMN1, STMN4, TGFB1I1, TLE2, TNFRSF19, TUBB6, USP11, WFDC2, ZBTB10, ZC2HC1A, ZNF362, ZNF618

Column: 41467_2021_26762_MOESM7_ESM.xlsx-Fig_1f-Unnamed_1; 41467_2021_26762_MOESM7_ESM.xlsx-Fig_2f-Unnamed_1
Genes (8): ATP4B, AXIN2, CHGA, LGR5, MUC5AC, MUC6, PGA5, SST

Column: 41467_2021_26762_MOESM7_ESM.xlsx-Fig_5e-Unnamed_3
Genes (19): CMPK2, DHX58, EPSTI1, HERC5, IFI44, IFIH1, IFIT1, IFIT2, IFIT3, IRF7, IRF9, ISG15, MX1, OAS2, PARP9, RIGI, RSAD2, TRIM22, XAF1

Column: 41467_2021_26762_MOESM7_ESM.xlsx-Fig_5e-Unnamed_4
Genes (13): CMPK2, DHX58, ERAP2, GLIPR2, HERC5, IFI44, IFIT2, IFIT3, IRF7, MX1, OASL, RIGI, RSAD2

Column: 41467_2021_26762_MOESM7_ESM.xlsx-Suppl_5b-Unnamed_2
Genes (15): ADCY3, ARMC7, B4GALNT3, FAM43A, FCSK, FKBP1B, KLHL21, MMS19, NOTCH2NLA, PIDD1, PPM1J, PTPN12, SLC1A3, SLC1A4, YAP1

Column: 41467_2021_26762_MOESM7_ESM.xlsx-Suppl_5b-Unnamed_3
Genes (38): BST2, CMPK2, DHX58, EIF2AK2, EPSTI1, HERC5, HERC6, IFI44, IFI44L, IFI6, IFIH1, IFIT1, IFIT2, IFIT3, IFIT5, IFITM1, IL27RA, IRF7, IRF9, ISG15, LAMP3, LY6E, MOB3C, MX1, MX2, OAS2, PARP14, PARP9, PLSCR1, RIGI, RSAD2, SAMHD1, SP110, STAT1, TRIM22, UBE2L6, USP18, XAF1

Column: 41467_2021_26762_MOESM7_ESM.xlsx-Suppl_5b-Unnamed_4
Genes (77): ADGRA3, AGFG1, AKT1, ALDH1B1, BST2, CBS, CHD1, CLPTM1L, CMPK2, CNP, COL4A5, CXCL10, DDX60, DEF6, DHX58, DKK3, EIF2AK2, EIF3B, ENTREP1, ERAP2, ETV7, GBP1, GBP4, GLIPR2, GPR161, GRAMD1A, HABP2, HERC5, HERC6, HSH2D, IFI44, IFI44L, IFI6, IFIH1, IFIT1, IFIT2, IFIT3, IGFBP2, IMMP2L, INPP5A, IRF7, IRF9, ISG15, LAMP3, LAP3, LIFR, LYPD6B, MAP4K4, MBD2, MX1, NME1-NME2, OAS2, OASL, PARP12, PARP6, PARP9, PLSCR1, REG3A, RIGI, RSAD2, SERINC5, SLC15A4, SPESP1, STAT1, TENT5A, TNFAIP3, TOR1B, TRIM22, TRIM31, TXNIP, USP18, WAC, XAF1, ZC3H12A, ZC3HAV1, ZFTRAF1, ZNFX1

Column: 41467_2021_26762_MOESM7_ESM.xlsx-Suppl_5b-Unnamed_6
Genes (5): ALDH3A1, CXCL8, IL1R2, KRT15, NLRP2
